Gene lists read by software from the paper's tables and supplementary files (Rummagene). Names were converted to human gene symbols, whatever the organism studied; row order is not kept.

Genes (11): LAMC2, LIPI, MYH11, NREP, OASL, OSMR, SERPINE1, SLC16A1, THBS1, TPPP, ZDHHC11
Column: v1.xml-Table_2-Gene_Symbol

Paper: PMC3593802
